Source: Rummagene, which extracts columns of genes from supplementary tables. Genes are given as human symbols even where the study used another organism, and not in the table's order.

Genes (6): EIF2AK4, ULK1, FOXO1, LTF, STK35, NOTCH1
Column: fonc-11-774648.nxml--Downstream_gene
Caption: of NEDD4L in a few cancer types still remains controversial ( Figure 2 and **Table 1**)  NEDD4L gene modulates downstream genes and its impact on cancersSTK35LTFULK1MRP1GCN2NOTCH1TGF-βFOXO1CTR1SphK2

Paper: PMC8634104
